Source: Rummagene, which extracts columns of genes from supplementary tables. Genes are given as human symbols even where the study used another organism, and not in the table's order.

Genes (708): KRT9, PROCA1, VHLL, OSTN, VSTM1, TMEM196, MST1R, MAP2K6, GPR26, TRIM11, EOMES, MICAL2, SHANK3, VPS13A, CDPF1, KRT74, MYO9A, HGF, AKAP13, ZNF471, NEDD4L, FAM153A, KRTAP4-8, SPIDR, POTEB, AGAP2, HORMAD1, CATSPERZ, KRT33A, CTSH, KCNK1, CLEC17A, LIPH, GPR101, AMBRA1, FAM81B, CARD11, CLVS1, CLIC6, CLEC18B, ADGB, CSAG2, SLC25A10, VSTM4, SIK2, GRB2, CLEC2L, ZSCAN5B, NRP1, KRT86, ZNF804B, LGALS1, MRPS10, PLCH1, DIO3, NRK, AVPR1A, SHCBP1L, CFAP77, ZNF583, DNHD1, TBC1D9, LRRC43, GFAP, HMMR, BEGAIN, SMN2, MMP14, H2AC1, MEGF6, LRP2, MRAP2, IL12A, DAPK2, OLFM4, GXYLT2, FRAT2, IMPA2, SLC35F4, GSTZ1, RTP1, PRCD, B3GLCT, PLOD2, FLVCR2, IL1A, FAM163A, TTLL5, MARVELD1, PRSS2, KRT33B, CDK11B, ZDHHC18, CCDC80, DDX20, TSHR, NF1, LONRF2, DKK2, KRT31, KCNF1, OR56A1, NXPE2, TACR3, CNTNAP3, TRIO, SDK1, DGAT2, RNF141, GATA2, ARL9, JMJD7-PLA2G4B, EIF3H, LMTK3, ADAMTSL2, GAL, TRIM43, LAIR2, NPFFR2, CACTIN, TC2N, TMC2, CERKL, TCERG1L, GSTO1, TSPAN8, GBP5, MOB3B, GJD2, ZNF766, VHL, CD44, PCDHGA6, KCNJ5, NLGN4Y, HSD17B11, BSN, TNIP2, MAN2A1, THOC3, RGPD1, CD38, ROBO4, FBXO41, ERC2, DBX2, TMT1B, ZBTB10, SYN3, LAMP5, GARNL3, USP14, TSPAN2, CHAMP1, ADCYAP1, PPP1R37, HOXD3, C3orf38, FGD1, SPATA17, LHFPL4, ADGRF4, TXNRD1, PIK3CG, TMEM51, ZNF219, ZBTB42, PDZRN4, KIF18A, WDR82, TEKT1, SLC25A53, ADAD1, SLC35E1, PHKA1, PPM1D, CIMIP1, PDCD1LG2, WNT7A, CCDC88B, CREB3L3, C1orf105, UQCC2, SLC68A1, PCDHGA8, GORAB, ZNF578, ITGA8, ZNF676, SIX3, MGAT4C, SAMD14, PATJ, SULT1A2, PPEF1, CCL5, RXFP1, BMP3, PCSK7, SLC35F2, ZNF726, GALNT1, CD164, STRN4, SH3RF2, SPR, ATP2C2, VWCE, FABP6, GATB, SCUBE1, LRP5, ZNF662, FHAD1, CDHR1, TECTA, TMEM44, GARIN2, PRRT2, ASB16, TAFA4, CCRL2, TMEM217, ENGASE, S1PR2, FBRSL1, BMX, LINGO4, CA8, FGFBP2, CRYBG3, GH2, IQSEC2, YBX2, MXRA5, ENTREP2, CNGA3, RAMP3, FAM216B, HPSE2, HOXC11, LCN8, PLCXD3, NAT2, CDH13, TRIM55, SLC25A3, VAX1, PAPOLB, P2RY14, MTTP, CASP12, DACH1, PKNOX1, ZNF845, CFAP210, CFAP92, RBP5, SLC6A16, GPX3, GALNT16, PDZK1IP1, ZNF429, TEF, BMP8B, LYSET, ATP7B, PDLIM7, VWA3A, CST6, F2RL1, THEM5, RHOV, USP46, MNT, INPP4B, TFE3, SLC36A3, C5orf24, SMCO1, FCRL1, IBSP, SPATA45, PSG2, RNF32, CACNA1F, KIF20B, SKIC2, COL5A1, CPLX2, CELF1, DUSP8, ZNF479, DNAH11, POTEE, KCTD8, PPFIA4, IKBKG, CLCN4, CDK1, DTL, DHRS7C, LYZ, GALNT18, CNIH3, PLGLB2, POTEC, DIP2A, CCND1, MTOR, GCNT2, H1-5, OR13C3, DSP, CBY2, OTUD1, SEMA5A, SYT6, RS1, PTPRH, NXF2, RPH3AL, GBX2, TEX47, TMEM8B, PRSS12, FGF22, EIF2B3, INS, AMBP, AIRE, KCND2, LPL, SLC39A2, HSPB8, ASPM, PANK3, RUNX1T1, FOXD2, ACBD7, SPMIP5, JPH4, GREB1L, DCHS2, CLHC1, FBXO11, DLGAP5, KRTAP5-5, SKI, ABHD12B, GRIA4, LAMC3, CAVIN3, TBX20, CHGB, AGO4, C14orf132, GSR, KL, TM9SF4, AMELX, ATP6V1G2, PSG3, OR5H6, CRYBB1, ADCY4, LXN, CD6, PRKAB2, MSC, CCL2, NMRK2, DPYS, DPF3, PDE8B, EFHC2, SH3GL2, RASSF5, CYLC1, MGRN1, SIAE, WNT10A, NPTX1, SCGB3A1, USHBP1, KY, ARHGEF16, SRSF4, ANKRD31, UPK3A, PCSK6, TRPM1, SAMD11, MPPED1, SYNM, SRF, RASSF3, GNAZ, ZNF100, OSBPL3, MAFF, PAPPA, PI16, ZNF611, GALNT13, TM6SF1, BDKRB1, FOXF2, GLDC, MAD2L2, FAM47B, ULK1, RCN1, PRPH, NDNF, ZNF675, CEACAM16, RIMS1, IQGAP3, NTF3, VGLL3, CARNMT1, RHEX, COL27A1, L3HYPDH, KYNU, AUTS2, GPRC5C, STAC, SVOPL, FAM3B, RIT2, PHLDB2, SGPP1, CFAP46, DNMT3A, LCP2, OR1N2, FRY, SLC17A7, SEMA3C, HUS1, DNAJC1, FAT2, LHX6, CALY, GPD2, SLC22A9, TNK1, ALDH1A1, F10, KIAA1217, RNF38, SLC35F1, MTHFD2L, IL1R2, ZIC1, LMF1, FBXO17, TWF2, CHRNB3, YDJC, IL31RA, NPL, CCAR2, LAD1, ABCA13, FHIP1A, ADAMTS2, CYP27C1, ISCU, MELTF, TSPAN19, PCSK9, TCF7, NIPAL4, KRT1, HBE1, COL20A1, GPR174, CCDC120, LRRC4C, KLK8, ZMIZ2, TMEM26, B3GALT2, AMDHD1, ANGPT1, NEK11, MET, CTXN3, URGCP, ZNF717, CBLN2, MATN2, GRK5, MBOAT1, SERPINA5, SOCS7, PRR15, CD58, HSPB3, PRSS27, SECTM1, RBP1, COL22A1, HAPLN3, TEX30, TMEM191C, NXPH2, KIAA0513, SEMA3E, TNNT2, C7orf57, PLK5, TRAFD1, ARHGAP25, RTN4R, ADAMTS9, PLEKHH2, RHPN2, CLSPN, P2RY2, ANKRD22, TTBK1, CYP26B1, TBX3, CCKAR, TLL1, ARB2A, BRI3BP, EFCAB6, DOCK6, PAX8, CFTR, PRSS3, TP53I13, GJD4, BCORL1, H2AC16, ZNF600, SPDEF, BDKRB2, RECQL5, ABCG5, ZBTB18, SDHAF4, DPEP2, ACKR1, ZNF138, ARHGAP42, NOG, SULF1, SLC6A9, FBXO2, MYLK3, ATP2C1, MEIS2, ODAPH, FOXD4L3, ARHGAP29, DRC9, TAF6, MGP, NGB, KCND3, OR2T10, DUS2, DAPP1, UBFD1, TMEM254, BMAL2, MUC7, KIFC3, UBAP2L, TSKU, MIS18A, ZBTB8A, PLBD1, NANOS2, HRH3, ITGA2, ADAM10, PLK3, FERMT1, METTL21C, FLNC, TP53I3, RASSF7, ZNF677, EPHA4, PRMT2IP, WDR97, C2CD2, FOXD4, KLHL34, ZNF699, CHST12, PRRX1, NR2F2, P2RY8, SPANXN3, CDH6, THBD, FYN, UPK1B, FOSL1, ARPP21, EXPH5, GTSE1, TRIM72, DPP6, MAPK6, EBF3, FXYD5, SNAP47, LINGO3, PGF, HBM, IQCF1, CCZ1B, KRT26, IQCJ, TCN2, CCDC158, GBP2, TPGS1, CYP26A1, KCNRG, ZNF646, SLC60A1, APLNR, TAF2, SLC26A8, ZNF749, TEX26, CAMK4, CPXM2, F2, ZNF71, ASB2, POU3F3, PRDM8, SKAP1, POU3F1, LBH, IL32, SYNPO2, TNC, RERG, PIP4K2B, RPL34, TMEM97, CCNB2, NPY4R, ODF1, SYT10, ARHGAP22, GPR139, GABRA6, CDH22, OBSCN, ITGA4, GCSAML, RHAG, TLE1, CDH15, RIPK1, BMP7, NALF2, AEBP1, TK1, CABIN1, CRHBP, MAN1B1, EPHB3, OPA3, LGR5, MAB21L1, RIOX2, ROR2, MCTP2, HMSD, NECTIN3, AUNIP, NR2F1, CDHR2, GALP, HACD2, SIRT5, POLB, OVOL2, IKBKE, RHCG, ELK4, ADAMTSL1, FAM13A, TRIM29, OR8B3, RPRD2, ZNF827, TRIM43B, ATP6V1C2, UBXN11, TPH2, PAX2, ACTC1, PRR12
Column: Table_2.xlsx-Ab_gene_set_-Annotation-Gene_Symbol

Genes (617): NAMPT, USP37, CMKLR1, MPPED1, SGTB, ZNF768, BBS4, POU6F2, RAB3B, MAPK13, CNOT1, ARHGAP18, CCDC77, ACVR1, CSTPP1, DNAH12, C12orf75, LHX6, PLXDC2, ABCB8, CHRNA3, LRPPRC, ADAMTS2, POLB, SNTB1, NTHL1, PELI2, DNAH9, NPAS1, EVL, CLU, ROR2, TM6SF1, CDH2, PIK3C2A, CENPU, TXK, SBF2, NTN4, MRPS10, MAPK4, BCL2L2, ASF1A, CD8B, NGF, HSDL1, TEX15, NUPR1, CIMIP2C, DNAH11, CAPRIN2, HAGHL, DSEL, RNF212, ROCK1, AP3M1, FEZF1, TRIM34, CAVIN3, ANKRD45, DMGDH, FBXW7, TMEM74, IFT20, NGB, HSPA12B, COL1A2, HACD2, PTGER4, OR2T10, POTEC, GULP1, CCM2, SPAG4, L3HYPDH, PKDCC, ZNF883, ATP2C1, NID1, DBH, PDE3A, PPP2R5B, UST, VSNL1, INKA1, WDHD1, PDE8B, CALR, PLEK, MC4R, SLC29A1, YIPF4, MCL1, SPATA17, AP4S1, STC1, CORO6, CHST11, DIMT1, SLC35F1, SGPP1, SHLD1, HECW1, RALGPS2, POTEB, DDX60L, EPHX4, SPTSSB, MLF1, DNAJB4, NUTF2, SAMD3, OSBPL5, HSPB8, NBN, EPHB6, SPHK2, MAML3, OPN3, GSTA3, NXPH2, AK7, TEX29, TRIM71, PDZK1IP1, EPCAM, SMIM11, TMEM167B, SLC50A1, ABHD8, ENOX2, EGLN3, ZNF576, DBNDD1, OCM2, GPD2, CLEC2L, SNX19, PCSK1, APPL2, KRR1, KLHL17, BTF3L4, ZBTB10, CHCHD3, UNC5A, RBBP9, HAPLN4, LGALS1, LEPR, RAI14, TMED5, MANEAL, MARCHF7, HYKK, OSBPL1A, PDGFRL, ARPC5, ASB2, ANKRD34C, ZNF516, PKNOX1, UBXN10, CREB3L3, PDYN, PNLDC1, ADPRHL1, SKP1, SERGEF, CPNE9, MATK, PCARE, TRAF3, FBXO15, DDI2, IKZF5, KCNJ1, NRP2, KMO, BMP2K, CTDSPL, NUDT21, ITIH2, PRMT7, LRRC9, UBE2E1, SYTL1, SLC25A21, MATN2, CDT1, PABPN1, ZNF600, LPIN1, C1orf52, DGKH, HAPLN3, MARF1, CXADR, SLC30A9, MAMLD1, WDR1, RBP1, TEX30, C6orf118, CDH20, IMPG2, PPM1N, STAC, FOXP4, ZNF699, TPM1, SLC2A4, GPX3, ERICH1, KANK3, TBL1Y, GPX1, DIRAS2, GPR137B, RAB8B, DNAJC12, IL13RA2, SLC45A4, RASSF5, CASK, ELMO3, RTP1, OSBPL7, TCERG1L, RABGAP1L, KDSR, ALB, RGS8, SHD, FUCA2, BAG3, PALMD, ZNF311, ZFAND6, AP5S1, GPATCH3, SOHLH1, FBP1, SYNPO2, NDUFB8, RDH13, H2BC26, RPH3AL, ZBTB7C, CFAP73, PATJ, GJD2, DENND2D, MAST4, RPUSD1, STAM2, FBXL15, GRIA1, ZNF418, MUCL1, LYZ, NAGPA, ZNF556, CDC7, TPST2, TUBA3C, RFC5, CFAP68, NECTIN1, VBP1, H2BC3, NMU, APLF, GLOD4, PROCA1, OVOL2, MPPE1, LCTL, METTL21C, KCNE4, HDLBP, MGAT2, GRIN2D, PYGO1, THSD1, CATSPERT, SLC25A45, PGGT1B, ZNF358, PICK1, LXN, CPVL, ASGR1, IQGAP3, SLC22A14, IFT74, NOS2, ARHGAP24, ADIPOR1, GRXCR1, UBE2H, ZNF599, LONP1, ADAMTS16, ZWILCH, AQP3, GREB1L, E2F1, CFLAR, PLS1, DKK1, GPRIN3, SEC23IP, C1orf226, NPEPPS, SPTBN5, LRRC61, DSP, PROC, LGALS16, SATB1, FAT4, CFAP144, KCNC3, MTMR12, APTX, CDC42EP3, SIK2, INSYN1, TMTC1, PLXDC1, LGALS13, RHPN2, CALN1, USP14, STAT4, AKAP14, ZNF254, OTOGL, KLHL13, ARHGEF5, MAP4K2, HES6, LIG3, RNF40, SMARCD1, PCDHGA3, CEPT1, OTUD1, LYNX1, SERPIND1, NDUFA12, PAH, CPNE3, PCOLCE2, OPHN1, RAB23, PDE4C, MGLL, KCTD7, MCOLN1, SPDEF, PTCHD4, H2AC11, NRSN1, INSYN2A, FAM162B, GPR52, TPK1, H2AC20, FBXO3, SFT2D2, EDC3, SLX4IP, ELAVL4, MAP4, ACKR1, CDKL1, ALDH1A3, RPP30, TRIM61, LRCH2, SCAI, ERCC8, TCF7L2, TRPC4, IGFBPL1, PM20D2, AGO2, PABIR2, CRH, ELP4, LINGO3, ATR, DPH6, MAPK1, HACL1, SLC68A1, KLHL1, RNF123, LCE5A, CNPY1, ARID4A, MFGE8, C1QL4, PRSS16, AQP5, RHBDL1, TNNT2, SLC5A4, WDR24, CCL19, AUTS2, ZNF449, LRP11, AOAH, ZBTB16, SELENOH, CDIP1, GMDS, HTR1F, ZNF653, SEL1L2, TICRR, WARS2, TAL2, H2BC5, CBLN2, LYSET, CTXN3, NUCB2, PEG10, GALR1, ZKSCAN5, ATP13A2, CEP89, HBZ, SLA, SZRD1, HEY2, TSPAN3, TAPBP, CHI3L2, HR, GPR26, TESPA1, CHIT1, TXLNA, CHGA, HPGD, PPP1R42, TMEM97, SKIDA1, NTRK2, TBL1X, KY, WWTR1, COL5A2, CES5A, GALNT9, LIMK2, FAM117A, CALHM1, DNAJC3, SPATA31H1, IFI27L1, LY6D, GAGE12J, H2AC17, PHEX, CASP6, MMP23B, RARB, ANP32D, SLC25A3, CHRNA2, CACNG8, CACNA1I, NUAK1, PHKA1, SLC6A13, UFM1, AGAP2, CREM, KLHL14, SEC14L5, PHLDA2, S100A10, GNAL, RRAGB, TENT5A, TPBG, SPA17, DGAT1, MRM2, GRHL2, PDE5A, AMZ1, SLC10A7, FAM241A, POLR3G, RPN2, CFAP61, TMEM43, ZNF518B, AK9, KL, RANBP17, TWF2, CD99L2, KCNS1, LRRC75B, OVCH1, CITED2, DERL1, GSTO1, NR2F2, GDF9, NLGN4X, DCLK3, SIRAL1, SINHCAF, PKIA, ANKRD24, CTSW, MKX, ADCYAP1, CACNA1E, ATP11C, SS18, HIVEP1, SMIM43, TMEM272, PCSK1N, BEND5, RNF150, UBL4A, MTOR, ATP7B, P4HA1, TMBIM6, GMPPA, IGSF21, CFAP54, C10orf105, FBLN7, KCNIP3, CFAP45, SOWAHB, ASGR2, GPC3, PHF14, DENND2C, ALS2CL, KCNC2, PIK3R1, CCDC90B, NIBAN1, SHF, TXNRD1, NCALD, CNGB3, ORAI2, ASPM, H2AC13, TOX2, TAFA4, ACTR3, PKNOX2, ZNF613, ALDOC, PRSS12, GPR153, BAIAP2L2, MISO1, FOLR1, KLHL6, EML4, IFT70A, GEN1, TDRD5, HSPA5, ROS1, TDRD9, PBX4, SCN7A, ZMYM3, VWA3B, TBC1D32, SPMIP4, MYO5B, TGFBRAP1, F8, GSTZ1, SLC46A2, NCK2, MMP3, ETV6, CDC37, SLITRK5, LCN15, ZBBX, FGF18, MTHFS, EXOC1, CFAP95, FXYD2, ZNF471, CARNMT1, CCDC85C, PCBD2, ELFN1, PLA2G2C, SRSF10, ILRUN, MANEA, PPP1R8
Column: Table_2.xlsx-Tau_gene_set_-Annotation-Gene_Symbol

Genes (1854): PAGE1, MED14, NKAIN2, TATDN3, LSM3, WDR86, IL10RA, TRAPPC2L, VN1R5, ACTR10, AFM, IMPG2, SLAMF6, KITLG, DHX58, RAD54B, MYO3B, ZNF280C, FOCAD, CYTL1, ARMH1, COA8, APOBEC3H, CPNE7, C12orf75, LCE3C, OR5H1, LSM7, ST8SIA5, SHISAL2A, KCNS1, POLR1F, OPRK1, OR5B3, FAM47B, TRAIP, TTC39C, ZNF438, TCEAL4, NAV3, ZXDA, NEFH, OR8G5, RILPL2, ANKLE2, SOWAHC, PTGER4, ECM1, TRIM34, C9orf78, SEC61B, CENPVL1, MANF, NELFE, SEMA4G, CSTL1, LHFPL2, NT5C3A, PLCG2, NOXRED1, PGAP3, ZNF213, LRRC36, SCN8A, STK24, GNB2, OSTC, HLA-DRB1, GSG1L, HCN4, ARMC2, PSMD9, CHRNB1, SACK1D, WDR59, ONECUT3, AMH, TPM2, CASP1, KCNK13, DHRS12, SYT2, PDK3, FAM76A, RCN2, CKLF, RGS22, CCNH, ZFP92, WDR13, OR5K3, UCK1, GABARAP, ANXA1, RTBDN, MSTN, HSD17B10, NR2C2AP, PSTPIP2, PARVG, DUSP29, CD151, DDX25, IFI27L2, SSBP2, FYB1, PHF1, LPAR6, MFGE8, CREG1, MANEA, AAK1, C11orf71, GARIN1B, FABP6, CD74, GLDC, UAP1, GRID2, E2F5, TOX3, FIP1L1, H1-5, HLA-DQA2, SUMF1, ERAP2, LTBP4, ZNF91, C1QA, BTNL9, UBR7, ARMCX5, MAST3, SCFD1, JAML, FXYD3, ST6GALNAC2, MAGED4B, STING1, TKTL2, C4A, SLC16A5, AP2A2, TOP2A, CPED1, NNMT, C1QC, ACTL6A, ZNF83, NXT1, TCEANC, CD33, PEG10, NPEPL1, NABP1, ME1, TBPL2, YPEL1, ALKAL2, LYZL4, RNASEH2C, MYL1, FGB, TLR6, ABCC2, CRYZ, ITLN1, PEX10, DPPA4, LRP1B, TYW5, HMGB4, ANO5, LAT2, STK38, ANK1, TMEM185B, LIPF, XKR4, CLCA4, CTBS, C1QL4, ROCK1, SMG8, GIMAP2, CEP128, GOLT1A, SLC25A21, HCAR1, FSHR, PRPH, AHNAK2, CP, PIK3AP1, C10orf88, RP2, USP45, FBXL13, LIN52, GCSAM, APBB1IP, CFI, SV2C, PLCB2, EPHA8, APOM, DPH5, EIF4EBP1, GALNT12, TIGD6, F10, RAB23, LYZL6, RPS4X, FANCE, SHF, SNCA, OR4C13, SMYD2, VAMP1, MS4A10, GARIN5B, SYK, FAIM, GHRL, RAB3B, FEV, OR51F1, NAPA, MYH7, RPL39L, FAM229B, NLRP14, STIM1, FSHB, MYL6, CD80, TMPRSS13, SPATA1, TMEM256, RHO, SWSAP1, TH, CC2D2A, CD84, HLA-E, DIRAS3, PHF11, COL27A1, PABPC1L, FKBP14, BAIAP3, VIPAS39, CORO6, RASAL1, FAM241A, MYOC, MICAL2, NUPR1, ARHGAP15, S100A4, FNDC3A, DENND2D, ZSCAN18, SNX21, OR5AC2, ETV1, ZDHHC3, TMEM215, MIDN, PSD2, TRAF7, TRPM1, BMX, BCAS2, IHH, KCNC4, KCNH1, PKHD1, IGSF1, BABAM2, S100Z, ECEL1, CFAP100, SORBS2, ATP5MC1, DENND6B, RAP2A, SPIB, HOXC11, FBXO47, REN, LILRB3, SPACA4, UGT2B7, ZPLD1, PELI3, VWA5A, NXPH4, OR6C4, IDI1, IL13RA2, CPAMD8, FIGN, TAF13, FGD6, PKD1L2, SLC7A7, AIF1, IL34, OTOP1, ZWILCH, STK32B, IZUMO2, HOXA13, BACH1, HSPB6, IFI16, H2AC16, ITPKB, KLHL1, DPYSL5, ENTPD1, ARHGAP26, YWHAZ, TMEM117, CD5L, CIMIP6, SAXO5, LAPTM5, ZNF683, BCHE, ITGB7, RSF1, MRPL12, TAF4B, KIF22, OR52B4, H2AC11, DISP2, CD70, HR, SLC25A14, PEX5L, ULK4, DPYSL3, HLA-G, SLX9, SLC5A9, CIITA, DNAI4, GYS1, ZNF385D, ME3, HCFC2, HUNK, SAMD9L, PCSK9, SEC61A1, BIRC3, G6PC2, TENT5A, MYCT1, SLC16A8, ANKFN1, KLK11, HEYL, CCDC13, C8orf58, DUSP4, PTPRC, SLC9B1, PLXDC2, CRELD2, TP53BP1, FAU, CNGA2, ZDHHC15, DRAXIN, ATP11C, GFRA2, MARCHF6, GCSAML, FAHD2A, NOVA2, MS4A15, TFE3, TRPS1, ADAMTS16, GPR22, MSC, CNMD, CDK14, KIF18A, RCCD1, CABCOCO1, DHRS9, LRRC71, TMEM263, CFAP97, GABRR1, IL18, CARHSP1, ACYP2, APOBEC3C, OR10A7, TMEM116, COCH, PLET1, GPRIN3, TYROBP, GAGE10, CD63, CD163, TEX13A, DIRAS1, GPR15, STUM, ARSH, KLHL35, JDP2, MC2R, GASK1A, PSORS1C1, RNASE6, DNAH12, CDH22, CEBPA, SERPINA12, STXBP3, PABIR3, PBX4, SAXO4, BCS1L, PHF13, PLAAT4, DNAH5, ZNF575, SPRING1, KCNA4, PDCD5, PPHLN1, C3orf18, GNG2, TRIM40, HMGCR, LY86, BTD, CCND1, OR1M1, AQP11, MS4A12, CFAP90, ELMO3, SUMO2, GLT8D1, CAMTA2, TMEM234, PLCD3, MICU3, ADGRB3, NAGPA, AIFM2, SPATS1, C12orf76, C9, CD1D, ANO2, RPS6, OR51F2, CACNG4, EFNB3, OVOL3, KCNIP3, LYNX1, C9orf57, XRCC2, ESYT1, CXADR, TIGD1, SOWAHD, IL13RA1, LCN15, DLX5, BEND5, MILR1, FANCF, SPATA4, RPLP2, TSBP1, CCSER1, KLK5, CSAD, PLEKHG4B, ZNF18, EIF3M, HIPK2, COL1A2, RHAG, RBPMS, KRT12, ALG8, RNASET2, ZFHX3, TNFRSF4, P2RY13, OR4F6, UBQLN4, CPVL, ZSCAN4, KCNMB1, RBP4, TMC1, SOX4, C1GALT1C1, NKG7, AARD, PDCD4, SEPTIN2, TRIB3, USP53, MCM6, CCDC33, WDFY4, CD226, DOLK, TESMIN, TBCB, UROS, PRMT2IP, C8orf34, EGFL6, IFT22, SMARCE1, SUSD3, SNAPC1, CLEC18A, NTSR1, ATP4A, DMRT1, HNRNPUL2, CEP55, EPHB6, YIPF7, OPRM1, GLT8D2, SLC27A3, TEX9, SPRR1B, SLC4A8, PAFAH2, TNIK, ZMYND10, NDUFB6, CDH3, ITPR2, FAM135B, CCT5, GFAP, ARFIP1, ASCC3, DRD5, GNAI2, SREK1IP1, ADAM12, CRYBA2, F9, FGFRL1, IGFBP5, TESPA1, PELI2, FAM20A, DENND11, CASP6, PPP2R3C, KCNMB4, NSUN6, ANGPTL1, NUCB2, POLR3GL, BPY2, PHOX2A, CHN2, UCMA, OR10X1, PTPRN, BEX2, DCLK2, RNF181, PATE4, CRISP1, MFNG, COPE, IL2RG, TMED10, CXorf51A, PDE2A, NPB, TMEM202, PIGQ, OR2G2, HESX1, FCHSD1, DZIP3, FUCA2, NCKAP1L, RPL35, UBQLN2, SYT6, TUSC3, SEC11C, NUDT18, INA, MS4A7, INSC, PIGN, PMVK, HAVCR2, ACBD6, HBQ1, P2RY2, NUP88, DCST1, ADIG, CEACAM6, ITGAX, HFE, IL1B, ERBIN, LMO7, EIF4A1, COL1A1, SPTSSA, PLXND1, HSBP1, HTR3D, TMEM107, PELI1, CD68, H2AC1, FAAH, LGI1, UBA7, SIPA1L3, EBF2, GARNL3, ZNF480, RHOC, KRT1, GPR183, HTRA2, REG1B, SHCBP1L, FST, ASPDH, TTBK2, PCSK5, PKNOX1, PGLYRP4, AMELY, EPB41L3, ODR4, N4BP2L2, SLC25A28, CMC4, PKD1L1, KATNA1, CDC45, RNF148, DACH2, CS, TMEM17, RNASEH2A, CCR5, MYCL, RGS10, MSH5, DNAL4, RAE1, FCRL4, HNRNPC, UFC1, TTN, DLGAP5, MIGA2, WIPF3, MYRFL, KLK3, KCNK12, PRR27, OGDHL, MRGPRX1, KCNA3, ECHDC3, SERPINB8, RNF157, GPR55, SCYL3, EPO, CCDC14, ECSCR, RNF7, FGFBP1, ZBTB7A, GPR34, SCPEP1, LRRIQ1, RETNLB, RAB1A, CIPC, SLC35B1, MELK, MAP1LC3BP1, MEIOB, PCDH10, PANK1, HCST, HOXB5, KCNA5, WWTR1, CCDC15, MAGEA1, LY6D, CYP2D7, CATSPERT, NPHP1, NUDT8, CLUL1, SAPCD1, CIP2A, TMSB15B, STC1, MNDA, PDGFC, RER1, FLT3, MUC17, GMFG, ADCK2, GNAT2, LGALS9C, SRBD1, CABP1, TOPORS, PARPBP, BPI, GXYLT2, PPP1R1A, S100PBP, GLB1L, PCDH12, HLA-F, ALCAM, MCOLN2, PI4K2B, HSF2BP, MARK1, BPIFC, SLC25A31, RARS2, TMC8, DOCK11, S100A10, SLC2A13, SLC19A1, DPP6, SLC36A1, CCDC184, MACROD2, C1orf226, OR1D5, SPMIP4, RILPL1, WDR49, SERPINB1, HLA-DPB1, SPTSSB, HLA-DRA, GRP, COL6A1, COX7B2, CCDC172, SARNP, TG, UBL5, EIF3C, GPR174, LBX1, DERL2, TRIM24, CARD11, PLCZ1, LRRC1, CSNK2B, ADAMTS5, PM20D1, DEGS1, RPL27A, PSTPIP1, TAL2, MYBPHL, LMO3, ALG5, ICAM1, TBC1D32, HLA-DRB4, TMEFF2, PLEK, OLAH, CASK, SULF1, FCHSD2, SEPTIN1, LRRTM2, OR2T5, MMP27, PIGM, PECAM1, RAB40AL, SLC39A2, BARX2, BCL2A1, NUDT16L1, OR2A4, SPATA33, HADH, TMEM42, CBLN4, CYSLTR1, OPN5, LCMT1, C1orf50, GNG4, DYNC2LI1, OR4K14, STRAP, OR51A4, F2, FAM110B, HAPLN4, OR2B3, SOX11, IL36A, LMAN2L, CCDC39, TFAP2A, NSMCE4A, C7orf57, SH3BGR, LOXL1, ZNF285, PLA2G5, RIPOR2, CSRP3, HINT2, PIWIL4, GUCY2C, TBC1D30, FNDC8, STX1B, KRTAP3-3, LUZP2, SLC40A1, MGAT4B, RBP3, DMRT3, ALB, KCNJ14, TM2D3, FCN3, DNM1, ASB5, DPYD, PSG2, FAM117A, CHID1, SCCPDH, ATF7IP2, KRTAP26-1, CABYR, C2CD4C, DEFB113, MSR1, SPIN4, RAG1, FEM1B, PROS1, DNAH14, CFD, GPR88, MARCO, TUBB, FGL2, PPM1M, DNAAF10, WRN, NNAT, SCNM1, SLC2A2, TRIM22, PCBD1, NRK, PHACTR2, LRGUK, PTBP3, RIMKLA, AMTN, ODF1, HAO2, EID2B, ADGRE1, COPZ1, LHX5, TOX2, UBE2A, ZNF217, ALDOC, CHI3L1, C3, CFAP251, RPL12, GALNT15, OFD1, PUM3, NFIC, SLC20A2, C6orf52, ELP2, KRT72, STK31, BSPRY, ZNF461, CCDC196, CCN2, CLDN7, GRAPL, CCR1, CAPN11, CAB39, HTR7, NAGK, GPR160, LDOC1, GLT6D1, LSM4, BMP15, ARHGAP4, ARHGEF3, HNRNPR, HOXA6, OR1L4, TEX35, THAP6, KLHDC8B, MAP2K1, LILRA1, UFL1, MMP13, CHST1, VAV1, INSL3, UGDH, A1BG, ASPG, CCL2, BEND6, DYNLT2B, ZFHX2, LIMK1, FBXO15, CENPE, CKMT1B, DDN, ABTB3, MUC16, OR5T1, PBLD, ATP2B3, TCEA3, DNAJC12, B3GNT5, BPIFB4, FZR1, CD200R1, APOL6, DRG2, RAD17, SCN3A, IMPACT, ACP1, VAT1, H4C4, PSMB7, ID4, TRIM6, PRAMEF7, ZWINT, MSS51, SHC1, PLCB1, BORCS7, VAMP8, PLEKHG5, TMEM270, IFT70A, TNIP1, SHD, RPUSD1, TMEM170A, NCAM2, RNF32, OR52J3, TLR1, ATOX1, ZC3H7B, ECHDC1, SNRPC, ZCCHC12, TRAM1L1, CES4A, CCDC85C, HAUS1, TCTN1, CYTH4, WNT3A, TMC2, STYX, ASPNAT, MANBA, DHRS2, HKDC1, AOAH, SPHK2, PPP1R17, GNB4, GPR6, BRSK2, SCN7A, LRCH2, FOXF2, PDE5A, CELF2, NOS2, CA5B, OR2A5, ZNF449, ZNF572, GJB5, FOXO3, SNAI2, DNAJC25-GNG10, WNT10B, S100G, CCKAR, TSSK4, CD160, MAF, HACD1, CLVS2, TPX2, TNIP2, B2M, AGA, DCANP1, TREML4, REC8, SAMD11, PRMT6, BMP2K, NUFIP2, ANO4, CACNG7, COX6A2, EVI2B, EPN3, C15orf62, ABCG4, CRNKL1, RHOXF2B, ZNF26, DAPL1, IDI2, RSPH1, NUDT2, IQCF5, OR6N1, SERPINA1, BMP4, ADGRL3, TNNI2, HLA-C, UCHL1, CREM, ATAT1, CSMD3, MYL12B, OR8B4, ANKRD62, COL8A1, VSIG4, LYVE1, MPV17L2, SSBP1, OR2T2, MBL2, IL12B, OR2K2, DYNC2I2, FAM177A1, HOXB3, ESRRG, ZC2HC1B, SPECC1, CIMIP2C, RALB, GABRA5, CSE1L, OR13C9, OR51A2, MUCL1, MPHOSPH10, CHUK, CCDC92, TLR7, RNF208, MINAR1, IFT25, NEFM, CRHBP, SCN9A, P2RY8, CPA1, ANKRD9, TBX20, CLTCL1, DNAJC1, PTGER3, KIAA1328, TMEM43, ZNF45, SUGT1, FUT1, CDX2, MGLL, TXNL4A, ILRUN, TSPAN2, SLC71A1, HEPACAM2, SPRYD4, PTGES, POT1, HERC5, PCDH18, RCBTB2, IFT27, MGMT, YWHAQ, C5AR1, SEC22B, BRSK1, ARL16, PKM, PRAMEF18, PPP1R42, CCL19, ZNF831, INTS4, MS4A13, TRIM27, PGM3, CFAP58, CLCNKB, ADAP2, DENND10, ESCO2, OLFML3, RAB44, LRMDA, SSR4, PLA2G12A, LRPAP1, FMO2, ITGB3, SPACA7, ADAM28, ARMC10, SIVA1, SIGLEC6, MARCHF1, DUS4L, ISOC1, RHBDD2, MAL2, DNAJC5G, RASL12, LDB2, SIX2, AKAP14, MCUB, MC4R, IGSF6, STARD6, ZNF691, OR8K3, DOK5, RS1, TPPP3, FBP1, INSYN2A, SCAPER, PEX19, ASPHD2, KCNQ1, IL31, MCMBP, FUCA1, FUT4, NPY1R, TDRD12, GPR148, OARD1, GSKIP, PSMD10, ARL5C, HLA-DRB5, C19orf38, NXN, ICE1, GARIN6, OGN, SVIL, AADAT, ALPI, PLIN2, STIM2, MBD2, TAGLN2, TOP1MT, STXBP1, SRD5A3, SRSF10, GJC3, BRMS1L, PSG1, OR4D1, TTC9, RFXANK, PRRC1, HEBP1, LRRK1, HCLS1, HDGF, HLA-B, GP2, SULT1C2, GPR68, INKA1, APOBEC1, FOXD4, ROBO1, FNDC5, ACTL7B, ZNF613, SMARCD1, STAB1, CA5A, KRT4, ZBBX, MMAA, RAB40B, KNL1, ZC3HAV1, ASIC2, COL2A1, FNDC11, FOLR2, DNAJC2, ANGPTL3, RGS9, MEOX1, KLRC3, NCMAP, OSR1, SPIN2B, DCAF15, IFI27L1, TMBIM4, MAST4, CMA1, FCGR2A, DIXDC1, OR1A1, MS4A4A, ST8SIA4, CMSS1, ZBTB7C, PCED1B, TRA2A, H2BC12, EBP, GAS2L2, HACD4, XPO6, SAMD9, TFG, TELO2, CLEC9A, COP1, PDZRN4, REM1, HGSNAT, PSMB1, NAGLU, ZPBP, NSFL1C, WLS, PAFAH1B3, GTSE1, CDK4, ZNF678, ADH7, OPN3, APAF1, DCLK3, C1RL, KIT, NPY, ELF4, PAXX, LIN7B, MITD1, FRMD3, SMCO1, NPS, KRT74, DCT, NLRC4, PTCH1, MYH4, CFAP68, PFDN5, SLA, RPL4, OR8H3, TRAF3IP3, ZBTB16, LST1, DRGX, PPP1R13L, DARS1, COG6, MS4A6A, OXR1, SEZ6, DOCK10, REEP2, TMEM179B, IL1RAP, CX3CR1, RRAS2, H2AC7, PABPC1L2A, STAG3, ACO1, COL5A2, PAX7, RBM3, TMEM209, TICAM2, HSP90B1, NIBAN1, FPR1, PHLDA2, PLXDC1, OR2AG1, GIMAP8, FOXD2, TLL2, SGSH, SH3TC1, SMAD2, INMT, HES4, L3MBTL1, SOD1, AK8, SLC30A10, MYO1F, DONSON, GK2, WDR54, DUSP13B, PHPT1, FAT4, NPNT, ANKRD44, ERMARD, TKFC, RIPK2, ADRA1D, MLNR, FCRL3, TMEM87A, PLEKHH2, MRPL3, HSPA6, PYGL, MEIS2, MAGEH1, ARL10, SCN1A, VSIG2, ZNF624, TMEM220, P2RY12, PYCARD, NCK2, FOXD4L3, MYH3, KRTAP1-1, ZNF518A, OR6C3, PIRT, PACRG, ITGAM, PIGA, SCN2B, MED24, ZNF646, TMEM120A, OR10R2, MTHFS, CENPK, ALOX5AP, RGS18, RPH3A, TP53INP1, RTP4, PMAIP1, OR2S2, CHRNA3, SKIDA1, MMP7, BTN1A1, SLC28A2, LIMK2, HTR3A, VPS13B, GPRC5A, EBI3, HLA-DQA1, EDN1, VN1R4, RTN2, MBOAT2, CRMP1, PCOLCE2, SIX3, CD36, OR1L3, GGT1, PDGFRL, VEZT, TP53I11, C1orf116, CHPF2, FLI1, AKNAD1, KCNAB2, OR52E4, UROC1, PAOX, CERS2, IFIT1B, SDK2, CER1, FOXA1, PCDH11Y, LRRC14, CENPQ, H2AC13, NIPAL2, DDX10, RBMX, ZMAT1, SLC6A7, PIWIL1, SULT4A1, PAGE2, CELSR1, CEP83, WNT8A, RPS20, SPINK1, HLA-DMA, DGAT2, DDAH2, PPP1R18, BTG3, STOML3, FGF5, PKD1L3, MESP1, OR52E6, SLC22A25, ANG, HLA-DPA1, SCGB1C2, SMAD1, STEAP4, NEFL, TAAR1, TPRX1, BDKRB2, LY6H, PTGDS, CYP4F22, DISC1, RNF17, OTULINL, FAM167B, EPGN, PEA15, CBR3, ELL3, RASAL3, MOV10, FNDC3B, ARHGAP24, SATB1, OR52N5, TIMP2, TMEM18, KCNA10, CANX, CYTIP, HLA-DOA, B3GLCT, ELAC1, ZNHIT1, LIG1, CCDC28A, CCT8, TCAP, EML6, CD44, ACOT12, FAM13A, OR2D3, KNTC1, ZAN, AQP3, FARSB, ENOX1, ZNF365, CCS, CCL5, PROK1, CYP3A5, GEMIN8, BEND2, ZUP1, SPICE1, HES2, IRF4, ARB2A, NOP10, CDH4, LILRA5, GLCE, C6orf58, BRWD1, DOK3, TMA7, POLE4, PCDHB9, HK2, MAPK4, IFI44, FABP2, STK32C, CMKLR1, CFAP299, ANGPTL6, PARP14, PLAAT1, TMSB10, ALDH1A3, NECAB2, LRRC56, AKAIN1, RPL38, SIGLEC11, CAV2, CD58, GOLM1, METTL5, MGAT2, TAF10, SMIM14, ASZ1, FKBP1A, SMARCA1, SOAT2, MYCN, KIRREL2, DENND2A, PHOSPHO1, RNF113B, FANCL, SCML2, TGFB1, USP9X, EXOSC8, MTARC2, RASGRF1, SLC66A3, ERG28, SLC44A4, OTOR, PRAMEF5, DRC10, NMRK2, SPARC, KLHL13, MAPK7, TINCR, PTCHD3, RBM8A, CYP4F12, PBK, NIPSNAP3A, ANPEP, OR1B1, MFHAS1, HNRNPCL3, ITFG1, OR6Y1, TRIM38, OR2T8, PIAS3, SCUBE2, ZNF385B, PLCXD1, SEMA4A, GTF2H5, SLC15A3, BRINP3, SAYSD1, CBFB, MYDGF, KRR1, FAM184A, MYH2, ANKRD13B, TTC32, CETN2, BCL11A, BAZ1A, NPBWR2, TASL, MORN1, MS4A8, SCIN, COXFA4L3, CYBB, FDFT1, PSD4, SPATA31H1, RAB3D, PAEP, SAMD5, TSGA10, APLNR, FAM111B, GPR162, DUOXA1, ARAP1, CPLANE2, TFCP2L1, CAP1, CFAP54, IGSF22, MMD, LAIR1, CBY3, SLC17A1, LILRB2, LRRC27, PTPN14, SLC17A8, PRUNE2, PNLDC1, TXNDC11, DDX5, ACSM3, DTNBP1, MATN2, DNAH2, CPNE2, SFN, PLA2G2A, DSEL, CKS1B, PSG6, CD99L2, COX8C, PSG11, LCP1, CTSO, LIAT1, KLK10, GDF3, TRMT112, PHYH, ABCA1, RFC3, OPN4, EMX1, HYI, MYH15, FAM170A, IL3RA, SEL1L2, ISYNA1, TBC1D26, B3GNT2, CHIT1, DEFB124, SH3BP1, PDCL2, CD86, CD69, DMRTB1, OR11G2, GABRE, ZNF750, CRADD, FAM114A1, TBX22, ARHGAP22, ABI3BP, RADX, MISO1, MNX1, SPA17, ADAMTS9, AIM2, EIF3CL, SNRPD3, CPLX1, WDR6, FBLN5, HERC4, ADGRG3, MARCHF3, MAP3K7CL, HCN1, NEUROD2, PTAFR, ABCC4, MYADM, PSENEN, CADPS2, NREP, IKZF2, DLEC1, CYP2D6, SYT12, PGLYRP3, PLEKHA4, CLEC7A, PSMB2, BCL7C, ERI2, LHX4, FNBP1L, H2AC19, ZNF354A, FIGLA, PCDHB7, RBFA, ARHGAP33, CATSPERE, TCP10L, DOK1, SQLE, DOCK8, PPM1N, SCRT1, AFG2B, ANKEF1, PLA1A, TBX19, TSG101, HDAC2, FCGR1A, DLL3, CETN1, NXPE1, ZNF764, LAMTOR1, CYB5D2, SYNPR, AGR2, ZSWIM2, GRAMD1B, PRDX4, SLC35G4, LRRC61, CDC16, OR1L8, SEC14L2, ZCCHC18, KLHL41, CCDC167, DBX2, FBLN7, MANEAL, IFI30, GPR87, SPINT4, SNX7, NPC2, OR5P2, MAP7D3, LRRC7, SMAD9, CT47A11, GALNT5, UQCC6, PNMT, INTU, ANGPT1, TPI1, MKX, TIPE2, DNALI1, CFLAR, SLC9A9, MIPEP, ANGPT2, ADAMTS6, ADAMTS20, FDXR, TAF1A, WFIKKN2, C6, SPATA13, SCN1B, COMTD1, CNGB3, RNF149
Column: Table_2.xlsx-Ab_Tau_gene_set_-Annotation-Gene_Symbol

Paper: PMC11223503 (part 2 of 2)
